Paper: PMC12524468
Source: Rummagene, which extracts columns of genes from supplementary tables. Genes are given as human symbols even where the study used another organism, and not in the table's order.

Column: ijms-26-09766.nxml-Table_3-Alleles
Genes (5): NQO1 EDN1 KALRN KLB ZNF335

Column: ijms-26-09766.nxml-Table_4-Gene
Genes (5): CYP2C19 KLB TASOR ESR2 ABCA1

Column: ijms-26-09766.nxml-Table_5-Gene
Genes (5): P2RY12 ABCB1 GSTO1 UGT2B7 CYP2C19

Column: ijms-26-09766.nxml-Table_6-Gene
Genes (9): SON ZNF335 PLCG2 ABCA1 ARHGEF3 NUDT5 LEPR TTN TDG
